Paper: PMC6988748
Source: Rummagene, which extracts columns of genes from supplementary tables. Genes are given as human symbols even where the study used another organism, and not in the table's order.

Column: mvz101.nxml--Protein_name
Caption: protein binding (b) by the presence or absence of a largely conserved CXXC sequence (**Table I**)  Characteristics of the human PDI gene familyP4HBPDIA2PDIA3PDIA4PDIA5PDIA6PDILTERP27EPR29ERP44TMX1TMX2TMX3TMX4TXNDC5TXNDC12AGR2AGR3DNAJC10CASQ1CASQ2
Genes (21): AGR2, AGR3, CASQ1, CASQ2, DNAJC10, ERP27, ERP29, ERP44, P4HB, PDIA2, PDIA3, PDIA4, PDIA5, PDIA6, PDILT, TMX1, TMX2, TMX3, TMX4, TXNDC12, TXNDC5
